Paper: PMC9297641 (part 63 of 92)
Source: Rummagene, which extracts columns of genes from supplementary tables. Genes are given as human symbols even where the study used another organism, and not in the table's order.

Column: 12920_2022_1306_MOESM3_ESM.xlsx-GO_gene_sets_used_in_the_GSEA-Unnamed_170
Caption: Additional file 3. GO and KEGG gene sets used in the GSEA
Genes (774): ZNF462, CASP8, C3, TRAM2, GGCX, ASAH1, KCNE1, ADNP, DCHS1, VPS33A, PTDSS1, RIPK4, NDUFS2, GNL3L, OPA3, HOXA2, SPATA6, LZTR1, XYLT2, VPS25, SPRR1B, RRAS2, PLOD1, CROT, CACNA2D3, LCK, ERCC6, CCNB1, OSBPL2, CYP19A1, SAV1, CBFB, TGFBR1, TNNI3, PIK3C2A, SIL1, SLC25A1, VASP, ZC3H8, CPT1C, SLC35B3, BRIP1, P2RX3, PGLYRP1, PLCD1, DAG1, HYLS1, CAPN14, RORC, RPS27A, SOCS1, LCMT2, TARBP2, WNT2B, CABP4, RYR2, INSR, RAC3, LRP1, PPP2R1A, CDS2, CCBE1, RCN1, C12orf57, PIGT, IGFBP4, SET, HSPA8, TPRKB, MARK4, PTPRF, CHFR, PTGER4, PLXNA1, SLC39A13, ZNF134, CDH2, MPDU1, TRAF3, STK3, GPR107, VIM, VANGL1, BUB1B, BCR, TRPC1, MYOC, OGT, VCAM1, MOCS2, VPS4B, LIPA, RBPJ, PRLR, TSFM, HLA-DQB1, TLN1, TAPBP, PARD6A, SPIRE1, STK32B, C6, NR4A2, MAP7, RAC1, LAPTM5, SOCS2, LYN, ALKBH5, CAMK1D, PDK3, NONO, RB1, UBA52, SMARCD1, PSMF1, GRIA2, HOMER2, CUL7, POLD1, THBS1, SLC2A3, PI4K2B, B3GALT2, CACNA1B, FANCL, HIF1A, RIOK2, PDCD1, SRF, UNC119, MAP3K9, H6PD, MNDA, KIT, ANLN, COL5A1, AQP1, PPARA, LGALS3, YWHAZ, MCFD2, SLC25A24, TXNDC12, CD40LG, SGTB, XRCC4, IGF1R, RBM20, MMP1, AOAH, TFAP4, IREB2, RFC3, SMARCB1, SDHD, MCM4, SMAD4, RPL35A, KEL, SNRPN, TP53, DPAGT1, DARS2, APOA1, SLC35D1, LGALS9, RANGAP1, MEF2C, SIDT2, ABCG5, RAI1, GALNT12, BSCL2, FADD, PIK3R3, TAOK1, UBE2T, P2RX1, CDKN2B, ATP6V1B2, KIF1B, CNOT7, S100A9, TTBK2, DHDH, STK16, BLK, FRAS1, UBE3B, KCNK9, RPL15, MAGEL2, ECE1, MYOG, NPM1, EPB41L5, TNF, FEZ2, GABRB3, JAKMIP2, DGCR2, CCNK, ITGB2, LRBA, SIAH2, AHNAK, VPS35, SPINT1, HSP90AA1, ATP6V0A2, ALG2, RHOC, ANK1, GNAT1, GTF2IRD1, MUC5AC, AP1M1, IL20RA, DNMT3B, L1CAM, TRMT1, FGF9, BAZ1B, ACADM, GMNN, MYLK2, SERPINI1, USP44, SLC39A8, IDS, ICAM1, FANCA, TIE1, NSUN2, TRAF3IP2, SEMA5A, MYH3, PPP1R3B, DDX31, CD40, TCOF1, MYD88, CBL, LCP1, RAB11FIP3, VPS28, ZDHHC21, SLC6A9, ELMO2, SMYD3, COG6, OR13G1, PYCR1, SLC2A1, CXCL10, PARK7, PEX13, IGHMBP2, ABCC1, SLC1A3, TP53BP2, TOMM40L, YWHAG, PRKAR2B, HTR2A, NDUFS4, RNF111, SON, TRPM2, PTPN14, BMP1, B3GAT3, PTRH2, NSD1, ITGA5, MBTPS2, PARP9, MICAL1, RAP2A, SPAG9, HLA-DRB1, CTDP1, AXL, AKR1D1, ARHGAP1, PRDX2, MCTP2, PDHA1, ESR1, NUDT1, RPL23, THRAP3, GPX1, ELN, MERTK, ATRX, RBP2, PDE6G, TNFRSF1A, LGMN, PLD2, MAP1B, IL1RAPL1, ACSL5, SPTA1, ELAC2, ANGPTL4, ITGA6, PANK2, OSM, LRSAM1, VDR, COL7A1, CLDN20, CD53, ADCY6, SERPINA4, OBSL1, SEMA4A, MRPS28, SLC25A4, TSC2, PKHD1, APC, CENPE, PITX2, PODXL2, MAD2L2, TCF7L2, NDUFV2, COL9A3, PIM1, TBL1XR1, MKS1, ARX, FYTTD1, TAS2R14, PEAR1, YTHDF1, PDXP, VIL1, GPR35, SRP54, NRAS, UBE2Q1, STXBP1, CCT3, SMAD2, RAC2, SLAMF8, PLSCR1, KCNB1, HFE, LRP6, OR2G3, RXRA, CCL20, PSMD12, TXN, SMAD3, TMEM67, PEX11B, TNRC6C, MYCN, LAX1, PPP1R9A, EDA, NTRK1, PIGY, CD74, P2RX7, TSEN34, KIF9, RNF135, CDC20, BAK1, BNC1, PEF1, HES5, FTSJ1, INPP5E, NDP, EXOC1, PFKFB4, CYP4F12, MDM4, USP15, ANXA3, OTX2, ZNF175, PHYH, STMN1, NPY2R, PSMC5, COG8, XPNPEP3, APAF1, SEC24D, OXTR, RFC2, USP7, SLC10A2, PEX3, PPIA, MAN2B1, FGFR3, SERPINA1, KIAA0319, PINK1, WDR19, SLC6A11, NMT1, ACADVL, EEF1A2, PXK, NDUFA7, PIGM, TRIT1, RBMX2, PIGC, NTSR1, CNTN2, SLC8A2, KIDINS220, SETDB2, EPN1, ERCC3, GOLGA2, FANCC, SCN4B, PLAGL1, GATA4, LIMK1, KRAS, ITGA3, FRMPD4, AQP2, SLC5A6, OXCT1, ITGB4, LMBRD1, KRTAP20-2, NPHP1, IVNS1ABP, PRRT1, PCDHB2, MAF, ACE2, IL18RAP, PPM1D, LAMA5, BLOC1S3, TNPO3, NOTCH1, RHOF, ST14, CNBP, SNCA, ATP7B, ACAA1, TRPC6, WNT1, STX18, HPGD, PSEN1, RCC2, LMNB1, SYNJ1, JUP, ZSWIM6, C19orf12, NUP188, GABRD, FBXW7, IGLL1, MAP2K1, RELA, CXCR4, PTN, UBE2N, HRAS, BCOR, MCPH1, PRKCSH, LMNA, TMCO1, HOOK1, LMX1B, PLP1, RPS26, SRD5A1, HDAC9, EVL, BID, TGFBR2, APP, CAD, ITGB1, FANCG, VAV1, PRKAR1A, TCF20, MC1R, TBC1D4, OXR1, PHEX, CDKN1B, PTPRC, HSPA1B, SMCHD1, PTPRZ1, MSN, PRKCA, BMAL1, PSMB1, HCFC1, POU2F1, PIK3CD, SCEL, RIMS2, MYOZ1, BAG3, PHB1, UGDH, RPS3, PICK1, CCND1, POLR2I, ROM1, POLR3A, SLC2A9, IDUA, PLK4, TAF9, TRIM28, RPL11, CDC42, RNF128, CAST, RAB8B, DNAJA3, ING2, UBQLN4, NAGA, SLC11A1, NCBP1, TRIP11, PDE4D, FOXH1, SLC12A2, RPLP2, EDNRB, HPN, LLGL1, SHOX2, GTF3C4, PEX5, PSAP, WAS, KIF14, DYRK1A, TESK1, GMIP, WT1, ZNF703, DONSON, PPP1CB, DACT1, ANAPC11, ITPR2, SLK, PITX1, PRKACA, SLC12A9, MRPS34, SH2D1A, PSME2, RAD51, CEP290, KCNK1, CDK5R1, PYGM, GNE, SHH, RNF125, POU3F4, SMO, KIF5B, GPAM, SPTBN2, UBB, GPR20, NF1, IL5, SMARCE1, MAP2K5, GLUD2, P2RY6, TOPORS, PEX14, PTPN1, EP300, FLNA, NR1D1, MRPS22, SRC, PIGL, SCN1B, SMC3, CCR6, FKRP, EPAS1, WWOX, PML, ARRB2, NTRK2, TGFB3, MYL4, ARID1A, FGF18, USP9X, TPI1, PPM1B, ROCK2, TAS2R3, ANXA8, CSPP1, THUMPD1, TPR, CANT1, TMEM126A, GFRA4, BTD, MAPK1, LIAS, XYLT1, FOXP3, MMP26, LAMA2, SFRP1, CBLB, PEX19, STAT5B, ACVR1, MTFMT, PACS2, INPP5D, CDH1, CDC14B, FOXP1, GLI3, MSRA, BAG5, YTHDC1, NDUFB1, TSC1, IL6, KPNB1, KIAA0753, CAV3, AIFM1, JUN, SLC19A1, AQP10, IRAK2, TERT, THG1L, TLR4, MACF1, NRP1, MUTYH, SMARCC2, ARL3, SATB2, TNNT2, NIPA1, ITGAM, HMOX1, SCO2, ST3GAL3, WNT11, TRAPPC4, USP4, AKR1C3, DPM2, ALG5, HERPUD1, NOL3, KLHL9, CEP76, AP2S1, PIGV, PFN1, BRSK2, MRPL40, SOD1, REXO4, RPA2, XPO1, SUZ12, DCC, OR52I1, HCN3, UCP2, NDUFA10, TRAT1, CD81, TBC1D24, SFTPD, PLOD3, SDHB, RANBP2, SIGLEC10, NKAP, UBE2E2, LRRN3, TBC1D5, BMP2, AIM2, ABCD1, PSMB7, SERPINB6, PLA2G4A, GTF2H5, PLA2G2E, ACHE, EXT1, SYNE1, PDZD11, TRH, PTBP2, BCL2, ATP6V1E1, CALR, PKD1, HMGCS2, CLPB, GNPTAB, TYRO3, MTAP, CAV1, ITM2B, AXIN1, TMSB4X, SDHA, ABHD6, TREM2, TULP4, SKAP1, RPS6KA3, CD34, KCNN2, BEX1, CD38, NF2, PKD2, NEFL, BIN1, TFR2, MMP2, LAMP1, PPP1R12A, PAFAH1B1, NT5E, RNF113A, PEX16, FAS, TNFSF18, DAZ3, ILF3, HMGA2, MME, IDH3B

Column: 12920_2022_1306_MOESM3_ESM.xlsx-GO_gene_sets_used_in_the_GSEA-Unnamed_171
Caption: Additional file 3. GO and KEGG gene sets used in the GSEA
Genes (761): PRKCG, IDUA, ACTL6B, HFM1, ITPR1, STK3, KIAA0753, CANT1, MDFIC, RNASET2, BID, BBS4, TRPM2, EZH2, ZDHHC2, CNOT12, UPP1, SLC11A1, STAC3, PDE4B, ARRB1, DNAJC3, NUS1, DCPS, INSR, BCKDHB, CHD8, KIAA0319L, EIF2AK4, SCTR, RET, TSC1, ATP2B4, CPT1C, DAG1, FBXO11, LIMK1, DGCR6, VPS13B, NOTCH2, USP3, ITPR3, LTBP4, EXOC6, BRCA2, SMAD3, ATRX, GIT1, HMGB1, BMPR2, LGALS9, IPO4, FGFR3, EGFL7, MYO9A, SPARC, HSP90AB1, COLQ, MYD88, JMJD1C, PIAS1, WT1, TRAPPC4, UBB, NDRG4, DAZ2, CDKN1B, FH, GBA2, SDHB, IREB2, CD1D, SYT7, CDT1, SNAP25, SLC34A3, HSD17B3, OPA1, KIT, STAC2, ALG12, CALM1, KRTAP21-1, STAT1, NUDT2, NF2, FZD1, RFC4, SLC25A1, MAX, WASL, CTBP1, TBL1XR1, BCL11A, PDE6D, SOCS2, PROK2, SON, C3AR1, CLDN1, CDC14A, GCNT2, CHD7, GIT2, LGALS3, UBE3A, STS, CAMK1G, TP53, ICAM1, RPS28, LAMP2, DPAGT1, PACS1, KCNN1, MEN1, MTMR1, PSEN1, TACSTD2, NME7, NDUFA9, SCN5A, TBX3, IRF7, ITGB8, MND1, RAD21, ARHGAP4, BCL2, PPP1CC, GAB2, COL13A1, EXO1, CHN1, FAM50A, KCNQ2, DMAP1, KRT18, ANXA2, BAZ1B, PIM3, DDX28, CNOT2, ATP6V1B2, BRAP, JAK1, ALG13, RIPK1, GLDC, ING2, NPR2, ELL3, PARS2, SLC30A3, NBN, USP1, MORF4L2, SLC6A9, TNC, IL6R, MMP2, BAG4, PRKACA, JUNB, BCL6, ZMPSTE24, FBN1, TRPS1, KRAS, CACNA1D, TRIB3, CNP, GPR173, GPR174, RPL23, PRICKLE1, SCARB2, KIAA0586, BRSK1, HOXB9, AFF3, HSP90AA1, GTF2IRD1, SETDB1, RAB3A, SLC24A1, ADAM15, SMAD1, TGDS, TFDP1, TTC7A, KCNK3, RDH5, IARS2, CD40, SPTAN1, SUMF1, NUP88, FREM2, SSH2, CTLA4, PRRT2, RPL5, MCM5, OR51D1, ANKRD11, PDK4, RPS3, XYLT2, NDUFA13, RIN2, F9, PIK3CD, RREB1, CDH23, JUP, PRKAR1A, COG6, SLC25A4, RNF125, PPP5C, SEMA3E, CD200, SLC39A13, TNR, EIF2B4, LAPTM5, PKHD1, NANS, EIF2B1, ATG5, FZD2, LAMA3, SHANK3, PSMB2, ETFDH, MECP2, NMNAT1, HRK, CASP1, ACSS1, PPARG, STAC, LTF, SLC7A7, DDX11, TRH, PPP1CA, BAX, FGF18, GATA4, BAG5, PLOD1, FGF3, MAPT, GOSR2, INSC, WEE1, NR2F2, WDR70, OXR1, HYAL2, AKT1S1, MMACHC, CAV2, CD276, COQ2, NCK1, GATA2, SULF2, RXRA, ITGAV, MYH3, ANTXR1, MDH2, SERPINA1, PPARD, SRC, OR2B3, CCL3L3, TRPV2, AFG3L2, P2RX3, LHX1, TNNT2, FBXL19, DUSP22, AUP1, YY1, DHX35, MX1, RUSC2, GANAB, TNFSF12, ELN, RP1L1, RTN4R, UGP2, GTPBP3, NLRP3, BUB1, RANGAP1, RPS2, TSC2, MUC6, SLC16A2, RBX1, CD81, PRDM2, SARS2, MAN2B1, DVL1, DDX6, NTNG2, GNPAT, ISL1, IDH3G, OGG1, KIF11, GOLGA4, FANCC, SCN1B, PSMC1, NT5C, DNM2, RETN, LLGL1, MALT1, POU4F1, LEP, ITCH, CDK6, PLCG1, S100A12, PKD2, HNF4A, CD59, ARID4A, KIF1B, PTS, LIMK2, TRPV4, FXR2, PSMD13, FEZ1, SYVN1, DENR, CYP27A1, FOSL1, PTPRA, MEGF8, SH3GLB1, TPI1, CRBN, OR2Z1, LZTR1, TNFSF4, PLEKHO1, JAK2, PTPRC, CRLF1, TTN, CYBB, KCNIP3, POU3F2, NONO, CRLF2, ANG, PTPRO, NTSR1, LYN, B3GAT3, SPTBN4, PRKAA1, NR1H4, NEUROG1, ZDHHC9, TRIP6, SLC9A7, EVL, WDR35, THOC2, RERE, NRAS, APP, OR5V1, IQGAP1, TRIP11, TREM2, FUS, TBX18, VAV2, ABCB11, SLC20A1, KRT16, LATS1, LYZ, ALDH18A1, CDH1, ACADM, GNAO1, RPS27A, ADAMTS10, ASXL1, DMD, IL22, LCE1B, BRAF, ZIC2, HRAS, WNK1, GNAT2, GAL3ST3, NDUFA1, DVL3, ZMYND10, PARD3, IL2RA, TAF1, PSMB8, PAX1, CCL21, SUMO1, AMN, ACSL4, RFC2, LAMB2, MTHFR, MAP3K11, POP1, SLC35A2, IDE, STK4, ERCC6, CBFB, IL6, MAP2K6, HMBOX1, C1QC, RFX5, OCRL, GRIPAP1, SMAD7, CHMP6, GPHN, INSM1, TERF1, HIRA, LIPE, UBE2G2, SFRP2, WRN, GPX4, CC2D1A, PIK3CA, SYT8, TGFB1, EFEMP2, PLCB2, JAM2, MCFD2, HSPA8, PCSK5, BMP2K, SPPL2B, MYF5, SLC25A24, ZBTB7B, OPRD1, MRPS11, MAD2L2, IVD, LIMA1, RPL26, NDUFB2, CYB5R4, STAT5A, ATP7A, KCND1, MYO1C, LRSAM1, SLC23A2, OPCML, ERCC2, PRDM9, CD19, SBDS, HPS1, B3GALT1, SIX3, SLCO2A1, CDH2, ACVR1B, TTLL7, TRPM4, BLK, SIM1, PTPN13, MAP2K2, HMGCL, IKBKG, NOS3, TBC1D24, BBS1, SLC12A6, RB1CC1, PKD1, VEGFB, PNPO, PDE6B, IQSEC1, SLC33A1, CHCHD6, PKIA, EIF2AK3, PSAP, CLDN11, VIL1, TSPYL5, TAS2R4, EXT1, PIGL, PLEK, CA4, SLC8A1, PPM1B, PTPN2, LCMT1, IGHMBP2, SYNJ1, LMNA, XRCC1, SLC7A1, ZP3, NR2E1, SLC25A22, ABCC10, MR1, TTF1, STIM1, SLC35C1, TK2, RNF26, MIA3, TUBA8, ULK2, NPHP1, FANCA, LAT2, RTTN, ARHGEF18, PLAG1, CAV1, UBE2V1, SLC25A14, MTF1, ALKBH1, BTK, HCFC1, POLR1D, TRHR, SPTLC1, PTK7, ROM1, RPL23A, TBPL1, NR1D1, P2RX4, IGFBP5, SIRT7, NFIX, NPM1, SLC16A7, TNFRSF13B, ADCY6, INPP5D, LAPTM4B, METRN, POLDIP3, RNASEL, DST, VPS11, TBCE, ABCG8, PRKCQ, TPM1, TSG101, HDAC1, CACNB3, AURKA, AZI2, PPIL1, STOX1, HARS2, WNT2, RTN4, SLC26A2, NEK9, RBM25, UCP2, LRRC32, MTAP, CLIC5, MAPK1, RFWD3, SEMA6B, LRP6, IRF1, PTEN, PDGFRA, EXOSC10, AXL, FURIN, CACHD1, KLRC4, TPT1, TNFSF10, RAB18, NCF2, PDCD1, BNIP3, RIPK2, IL12RB1, KCNN3, CHFR, ALG14, LEPROT, KCNE1, GREM1, CLEC4A, CD79A, PORCN, HPS4, MOCS1, DDC, MRPL38, PEX12, ERCC4, SYK, IL10, SERPINE1, CBL, HTR3A, NCKIPSD, FOXE3, SOCS1, HOXA5, AHI1, ASPH, CLN6, SPRR2B, PIK3R3, TRAF1, PSMA1, CFLAR, KCND3, MEFV, PHIP, MYH4, SLC17A7, ARHGEF2, DHDDS, TAOK1, KCNAB2, BMPR1A, WNT9A, RAP2B, USH2A, MAGEL2, BARD1, PSMD12, ZNF140, BBS2, EPHA4, PRKCD, BAIAP3, POLR2A, ALMS1, MYCN, SLC10A7, PI3, SNCA, MMP3, PEX1, RELA, ATM, SMARCC2, PGAM1, HSP90B1, ARL1, GABRD, TSPO, PLXNA2, RNF126, HDAC8, SORD, MRPS25, PRKCE, INS, CALB1, LBR, TWIST1, CEP290, RPS6KB1, TRRAP, UBC, SETMAR, NOL3, THBS1, CXCL9, VDAC1, FBXW7, PRKCA, CD74, FBLN5, TNF, LIG4, NF1, PSMD6, SSR4, USP9X, MYL5, RAC2, BMP6, PAFAH1B1, RPS6KA3, SPTA1, SERPINI1, STMN1, BRIP1, STXBP1, RASA1, PSMC6, MEF2C, SLC35H1, CEP350, RIT1, POLE, SERPINE2, GFPT1, SKI, CAMK4, REEP1, TMEM67, BAD, AMMECR1, UBAP1, ING4, NR3C2, DUSP6, YTHDF2, POLR2J, ARF6, PGAM2, SDHC, NAPSA, RNF113A, UBE3B, FAT4, TFAP2A, UBE2T

Column: 12920_2022_1306_MOESM3_ESM.xlsx-GO_gene_sets_used_in_the_GSEA-Unnamed_172
Caption: Additional file 3. GO and KEGG gene sets used in the GSEA
Genes (741): RET, AP3B1, SLC4A5, REV3L, TRPV6, APBA2, SNRPB, SMARCD3, DGAT1, APH1B, CRLF1, MMP2, F11R, MUSK, HLA-DPA1, RFC2, TFR2, DRD3, NSUN3, ISL1, APOBEC3G, BLOC1S3, PDE4B, RAB23, IL7R, MX2, ITK, DNM1L, ARRB1, TOR1A, PSME1, NPM1, C5, MAPKAP1, ITGA4, HSP90B1, ITPR1, TRPC6, RBM10, ATP6V1E1, MTMR14, WAS, IDE, PPARG, RBM28, FLNB, ID3, RFC5, BLK, UBE2T, STXBP1, TRAIP, PGM3, CD44, NDUFB3, SEMA4C, THOC5, PRKCD, OPRM1, TXN, FOXP3, SLAMF8, SCD, DUSP22, RPSA, RAB5A, NUP98, PAK1, VPS13C, GLI3, SFTPD, GTF2H5, PSMC6, GOLPH3, MYH6, RB1CC1, LCK, OTX2, CD74, DPAGT1, MRPL45, XRCC3, MAD2L1, PPOX, KHK, GPR21, CSNK2B, CLTC, TLR3, HDAC3, TRMT1, GAL, APC, PTTG1IP, TMED9, P2RY1, HRAS, SUPT6H, SLC17A7, SAR1A, SMARCB1, EPB41L4B, BAG3, B4GALT6, STIM1, CAV3, AOAH, RAF1, PPP2R3C, NBEAL2, AEBP1, DNAJB12, ARHGAP11A, MRPL36, BCL2L1, CD68, PDE4D, NPFFR1, SOD1, REST, MECP2, SALL2, ADIPOR1, CHEK2, DOCK8, PRKDC, OSGEP, NCOA5, CD46, IDH3A, BRSK2, AHSG, COL17A1, UBC, ZC3H12A, CORO1B, TRIM5, SLC15A3, DONSON, RAN, SH3GL1, MMP3, ABCC2, FOXC2, UCN, ZRANB3, ST8SIA4, HORMAD1, PLCB3, ACSL5, RPL11, DACT1, ETV6, NFE2L2, ZDHHC11, CDC14B, TBL1XR1, HBB, XPO1, GPC1, MBTPS2, CDCA7, IGFBP7, MYOT, TFDP2, MTNR1B, GNAT2, PTEN, RABGAP1L, ADAM21, PSENEN, SYNJ1, PIGK, DGKZ, LIG1, GRIK2, VEGFA, MAP3K3, LGALS9, PLCG2, ACTL6B, XBP1, RTP2, ARID1A, CD96, THRA, FANCA, ATP1A1, GLT8D1, OSBP, PLXNB1, SLC25A14, IKBKG, CDC42, TSC1, ALG12, CEP290, LRFN4, DNAH7, SLC18A2, KCNN4, SLC8A3, RPL27, ROCK1, RASA1, PPM1B, NIPBL, CUL1, BCR, PRMT6, HBG2, RNASEH2A, SPRR2G, IDI1, MAPT, TRMU, BANK1, POR, PIGV, PKN1, RAB4B, RELB, ANTXR1, PIK3CD, HDAC9, HIF1AN, LCE1F, RGPD1, COL7A1, LLGL2, MYOZ1, ALG1, TRPC1, STOX2, CALCA, TTC8, ZBTB16, NTF3, SLMAP, RNASEH1, BAG4, RPS24, SIM1, P2RX4, KIAA0753, CBLB, ACACB, VPS11, SLC44A2, LAMA2, POU4F1, POLR3A, PCBP4, KSR1, VPS37B, MUC2, C9orf72, RNF125, CD38, POMP, CTBP1, LEP, MYO5A, COQ2, ALG2, THOC3, ITPR2, ALMS1, PICALM, RAP1A, NEK1, CCBE1, BDKRB1, CCDC40, PDPK1, TPCN1, PLCE1, SMARCC2, NOG, NUP155, RAD1, IQSEC2, PORCN, CALB2, HYLS1, NPPA, UCP3, MCM6, SUCLG1, IRF4, SON, HCCS, DMXL2, LTK, BST1, PSMA6, ABCG1, OXTR, KCNQ3, PIK3CG, TRAF6, NT5M, PKHD1, UBL5, PPP5C, KPNA1, TIPE2, CASP8, USF1, LIF, SCN4B, SMARCD1, TRIM21, CCRL2, FZD3, PREX1, ZP3, METTL5, GAS2L3, OTOG, ECEL1, TGFB1, HS6ST1, WFS1, TPM1, PTRH2, ZSWIM6, ARPC1B, BCAS3, IFT80, CD3E, MCPH1, SCO2, BAP1, TBX3, HMGA1, RAPGEF6, SDHA, CD36, MATR3, ACTN1, CTDSPL2, ITCH, MYL1, PCCA, GCDH, LAMA5, ZFP36, CUL7, PRKAA1, JUND, STK4, PSMB9, MTRR, IRF5, HNMT, KLHL7, MDM2, GFI1B, HMGB1, LIMA1, EEF1A2, SPACA1, SYK, S100A10, PCYT2, ANKZF1, TFAP2A, DNAJC19, DDX3X, MAFB, LEPR, INSR, PCSK4, MYH7, NCF1, LIG4, DHTKD1, MCM5, MYB, USP27X, SYNJ2, OPA1, NDUFA10, POLR2K, ELN, PHGDH, NFIX, DST, FREM2, CACNA1E, WNT6, COL11A1, SLC33A1, MSN, IL15, SVIL, SNCA, COL9A2, GATAD2B, SUMO1, ANK1, SERPINA4, SHH, PLEKHB2, LMNA, PIGL, INS, PTPN1, RIF1, SLC7A6, BBS2, CDK5R1, RDX, CAV1, JPH3, S100P, MYF6, FZD5, HSPB1, AIP, PIGR, TPM2, SRGN, ATP6V0C, CD19, RPS10, PRKAR1B, COQ9, CYP4F11, TNNT2, NR1H2, RPL24, OCRL, PTPRJ, CASP8AP2, GATM, ANTXR2, KRAS, PHLDA2, NAGA, P2RY12, OSTM1, UBE2N, BCORL1, S100A12, SLC25A24, LY9, PSEN2, GRIN2B, N4BP1, DIAPH2, TAF9, SLC12A6, CEP72, AHDC1, GABRB3, IRS2, WDFY3, HK1, HCFC1, SPHK1, ANXA1, TLR9, GREM1, NOS3, MYO9A, GDPD2, SLC6A2, SERPINB8, MRPL33, HDAC4, ONECUT1, TRPV4, AK2, STAT5B, MAPK3, TBL1X, ITGA3, C4A, GLB1, MAP2K7, CWF19L1, ATP6AP2, DPM1, SAA1, KIR2DL4, LRP1, GHRL, GALT, SLC20A2, AKR1D1, HLA-DPB1, GNE, MAK, ALG13, PCOLCE, PHKG2, LSM7, GNB1, DNAJB2, CFLAR, KLF4, ZNF408, PACS1, GDAP1, SPTB, BMP5, JUP, PKD2, SMAD4, PRMT2, RCC2, DDX6, MAP3K7, TRIO, CTDP1, ACAD8, CEP57, PRKCZ, LAMA3, SERPINE1, PLXNA1, SOS1, CTR9, TIMP1, BTG2, NUDT1, INSIG1, PIGO, PPP1R3F, CPT1C, IMPDH1, KRTAP21-2, CAV2, BMP2, ITGB1BP1, COLQ, MMP1, ACADVL, EBP, MID1IP1, KGD4, ITGA2, ANKRD11, B4GALT7, TRAF2, QKI, KCTD10, OR2B2, RIN2, DNAL4, TSEN54, TMOD1, SCN3A, BCOR, TRPC4, ERCC1, EIF4G1, CANT1, ATM, SLC2A1, CD79B, BMPR2, PSMD6, CSF2RA, NFKB1, RAD21, RFWD3, NGFR, PEPD, BMP7, MDH2, PLSCR1, PLOD3, ADA, CBR4, SORD, MTX2, SMAD3, TLR7, GAB2, BAZ1B, PRKCE, SLC9A1, KIF14, HLA-B, TTC7A, SEMA4A, HSPD1, KTN1, POMC, CCL23, TNFAIP3, GATA1, ATP6V0D1, NRAS, ATAD3A, MIF, ZGPAT, TBC1D14, VDAC1, MYL6, TBX6, ARNT, RAB40C, TTN, AMT, TCF3, GABRA5, LIMK2, NSD1, BUB1, HDAC2, CCR2, ACP5, SEC24D, IGF1R, GNRH1, OR10C1, GLRX, PIAS4, KRT6A, SLC12A2, RPS6KA1, CSPP1, MLH1, UCHL1, CALM2, TP53INP1, POMGNT1, OR52A5, BMP1, KCND3, ABCD1, CA4, NUCLEOLIN, SET, AGPS, IK, RIPK2, MAD2L2, MEGF10, ADK, CHFR, FANCB, CCL2, PIN1, NEB, SLC24A1, HIP1R, DBF4B, PANK2, SS18L2, GATA4, RPS6KA3, RBM25, POLR1C, RAC1, ATP7A, BNIP3L, KDR, PSMD1, BAX, RHOA, TUBA1A, RELA, COG6, OFD1, ITGAX, PARK7, DCLRE1C, SLC9A7, IL23A, ADAMTS10, NEDD4, VCP, PALS1, CLOCK, CANX, LRP5, FOXE1, GMPPB, PRNP, MOCS2, TAS2R16, IKBKB, EVL, TGFB3, STK11, NEK9, PIF1, ELOVL5, GIT1, MNAT1, MMP9, SYT7, KCNN2, NDUFA1, PDGFRB, EP300, RAB6B, PSMC2, HSPG2, WNT3, FCHSD1, COL4A3, DMPK, CUL3, WNT10A, TNFSF9, PSMD12, XRCC4, C1QA, KIF5B, RPS3, KCNMA1, MED25, MAPKAPK5, LTBR, EXOSC2, VDAC3, CTLA4, CNTNAP2, NR1H4, RBBP5, PPARA, MME, PIGN, PSMB3, JAK2, NF1, HSD17B12, KLHL17, SLCO2A1, GGH, SP1, NDUFA3, PLA2G3, PDGFB, TCF4

Column: 12920_2022_1306_MOESM3_ESM.xlsx-GO_gene_sets_used_in_the_GSEA-Unnamed_173
Caption: Additional file 3. GO and KEGG gene sets used in the GSEA
Genes (740): NEK9, RNF135, SPTBN4, NDST1, LIMK1, TOE1, MTHFD2L, NDFIP1, DPM2, UCP2, TRPV3, BMF, COL9A1, IL1B, PRKAB2, ITPR3, P2RX4, RFWD3, PPP1R12A, ITGAM, PDPR, SMAD7, HSPA1A, GLA, BTF3, EXOSC9, L1CAM, NDFIP2, RRAS, SPOP, SUV39H2, BMPR2, ZC3H12A, C9orf72, KLRC4, FAT4, ALG12, C5AR1, MCF2, CD47, GHRL, LTBP1, CCDC57, MAPK1, AMMECR1, PKHD1, TMEM127, USF1, HCLS1, SAV1, WARS2, TGFB1, DPM3, TLR4, LRP6, AOC3, EXT2, YY1, MEN1, RAP1GDS1, NDUFV2, PAF1, WASL, RPL35A, OPA1, APOA1, RPL18, ABI3, SPARC, COXFA4L3, RPS29, FANCE, NDRG4, PIP, GCH1, NIPA1, RARB, LAMA3, PCTP, PIK3C2A, RPL29, EDF1, LAMP1, TAF1, CNGB1, RNF168, LRRC56, HACE1, GLTP, GAD1, GALM, CDC42, ACTB, RENBP, PIGT, KRT9, CAMTA1, KRT26, NDUFB5, NMNAT1, CACNA2D2, RNF130, MYL2, PTS, ABCD3, RPL26, PCNA, CD68, VPS13B, S100A8, PML, RASA2, SERPINB5, PER2, BTG2, UBB, STAT3, RET, RHEB, RREB1, LLGL1, PSEN1, LAMA2, MYD88, MOCS2, KCNN3, SDHB, LYN, CNOT3, BRAF, ACTL6B, PIF1, COL11A2, RAC2, KLKB1, MTR, NUP93, PDXP, PPAN, LIG3, COG6, ECM1, FGFR3, SMO, CBR3, WNK1, FAS, RNF43, CAV1, PDYN, ASNS, SLC45A4, LSM8, WIPI1, MAFB, WNT7A, RANBP2, PPP3CB, BMP1, RPL35, CCNA2, ZNF148, NUP107, ZNF41, GP6, CACNG8, UCN, WAS, KCNK9, MCTP2, P2RX5, CEP290, MMP8, TMEM67, PRKCG, NDUFS7, CASP2, CALM1, LBR, NCK2, UBE2N, ATXN1, KCNE1, GLI3, HELLS, CLDN5, KCND3, ALG6, PDE4D, ASPM, SPAG9, NTF3, RGS1, ATR, SAXO6, MUSK, RAD17, BCORL1, IFT57, MAN1C1, RAB3D, ILF2, CHSY1, SNCA, THOC1, GUF1, RGR, CACNA1B, SPP1, HP, RING1, CRLF1, HRH1, WDR19, STEEP1, MCC, PPM1F, LEP, GPR35, SLC35D1, ZBTB16, GCDH, EIF2AK4, TMCO1, VANGL2, VPS16, BRIP1, PARS2, SPTBN1, STXBP1, TIAM1, RPS6KA1, RPS27A, TNPO3, TNFRSF1A, RUNX1, ADCY6, ARID1B, RHOA, ZNF207, CASK, PSMB4, TBX3, PIGG, RAB13, LYAR, TRIB3, VDR, CAV3, STAR, EEF1A2, SMAD4, TAT, ERRFI1, RFX5, PICK1, CLTCL1, VRK3, BCL2L2, SLC16A2, RLF, CDKN1C, IL33, ZNF655, ABCF3, NEDD4L, SCN5A, LAMB2, FGF3, AIFM1, CD81, MAP3K4, NPY1R, DUS1L, ST3GAL5, NTRK1, C8G, TRAF3, RERE, DHX34, CENPF, ERCC6, ISG15, PHYH, BLM, SPAST, MTHFR, GSTO1, BPGM, CD83, CLPB, BBS1, MYH7, SCP2, PPT1, PSME2, LRRC8D, PLEKHM1, SLC35A2, CHD9, SLC12A5, ELN, HLA-DQA1, NR1D1, ARRB2, RAE1, LEF1, ANXA3, JARID2, NDUFAB1, SDHC, CKLF, ADAR, PSMD10, SORL1, MTNR1B, DERL3, SMS, OGDH, SUCNR1, PTPN9, TGFBR2, HOXD13, CLEC7A, PHLDB2, GOLGA5, HPRT1, FLNB, FANCC, CLIP1, PSMB10, C1RL, BMP2, RBM3, DHX30, TBCD, FBN1, PSAT1, PRKAG2, ITPKB, NLRP3, STK3, CUL7, LTC4S, SSH3, MRPL1, CDC7, APLN, IMPG2, KCNQ1, B4GALT5, ALG13, KHSRP, SLC35C1, CDH23, DEPDC5, NOTCH1, PPP1CC, DDX59, RIOK3, HK1, ATP6V0A2, EPS8L3, BCAT1, CCL25, SLC27A6, NTRK3, SYT17, CCDC28B, ALG8, PRKCE, RHBDF2, ACAT1, MCM3, NUP54, NDUFA9, NFE2L2, WNT1, ULBP3, PTEN, NLGN1, TPR, COXFA4, RAF1, TRIP12, IFNG, MST1, PLOD3, AKNA, GALNS, SLC7A7, GPR101, BANK1, EXOC8, TPM3, CHFR, PDGFB, TRIM63, SEMA3E, PDGFRB, RFC2, VEGFB, ITCH, AGRN, WRN, SLC8A1, CCL3, PAX2, NDUFA3, SMAD2, DND1, TREML1, GBA2, EIF2AK2, NEUROD2, CACNB3, DUSP6, FOXP1, ITGB1, TTN, OSBPL2, COG7, EMD, TOLLIP, BAG3, NANOS2, VASP, RALA, SENP2, CCDC40, STXBP3, RNF113A, KCNN2, XPO4, XYLT1, GPM6A, CAD, KISS1R, GNAL, ERCC3, MKKS, SLC38A5, SULT1A3, NFKBIL1, RGPD2, AMIGO1, PFN1, RRAS2, KBTBD8, OR4C13, HMGB3, B2M, B3GALT6, NBEAL2, ARX, ODF1, SCGB3A1, USP44, SPINK2, SOD2, RSPRY1, PEX1, ANKRD49, PRKAR2B, RPS3A, ANXA2, CBLL1, IGFBP1, NFRKB, STYX, F11R, CLIC5, PEX7, INSR, RIPK2, SBF1, FGF17, PCYT1A, FRMPD4, SLC25A1, HMOX1, SLC15A3, PQBP1, UBE2M, ELOVL2, USP7, USP9X, MCM7, JMJD1C, HSP90AA1, SNRPB, PLD1, SIX3, PLCB4, NUP188, MAFA, PLEKHF1, SMPD3, FZD9, RPAIN, ENTPD1, JRK, MKNK1, CD19, XRCC5, RTN4R, SCNN1A, MDM4, BCL11A, ITPKA, SPRR3, PIGC, RYR1, LRRTM3, TSC1, BRCA1, UBE2V1, PLXNA2, CHD7, PIGL, OPRM1, REST, ASMT, PLK4, FBXO31, CALB1, RIF1, SHH, ANK1, PLEKHA4, SMAD3, ASAH1, PSMD12, PLOD1, GTF2IRD1, VPS29, ARHGEF11, IRF1, LCP2, NF2, GLUD1, PDE6A, TNNT3, COLQ, DPAGT1, BIN1, MRPL34, SRC, GNAS, TFRC, USP36, FOXH1, MYOD1, P2RX1, SERPINB9, KPTN, KIF24, SLC9A3, PPP1R2, MYLK, NUMA1, AFG3L2, ATP6AP2, SEC24D, PLVAP, SNAP25, POMGNT1, CALCB, TNFSF14, ADAM15, PARP10, SOS1, TCF12, PALM, IL18, DGKE, GPR22, HYAL2, TRPV5, NPR2, MRRF, ARF1, RIMS2, VPS37C, SLC38A2, PBK, SP100, FBXL4, COLEC11, LAMA5, MRPS34, IL1RAPL1, PSMD2, SMAD5, OR2A2, ABR, RUNX3, PANK2, MEFV, CDC14A, STAC2, FCGR2C, SMARCC2, RAI1, CYBB, PGAM2, CHST7, CALCA, PSMC3, SLC26A6, SLC16A3, KRT16, CXCL11, FTSJ1, PCBP4, PYGM, MAD2L2, CD276, PPARD, PTPN22, CLEC4D, OR51M1, ACO1, RUNX2, PNPLA2, TRAF2, PRKDC, FANCG, LMNA, ALOXE3, PPARG, CLDN1, CEP57, TTR, MAN2B1, BMPR1A, NHERF1, TUBB2A, PAK1, CD4, GYS1, B3GALNT2, SYK, TLR9, UMOD, PRPF8, MAPK9, TXNRD2, MAP3K15, AKR1C3, KIF25, TNF, TP53, ALPL, BMAL1, ACACB, ARF6, PTRH2, NODAL, TRIM25, NUP155, MID1, NCK1, TRIAP1, RAB24, ERCC4, BCAP29, PLP1, TNKS, ZNF81, FBXL12, PCSK7, KCNA1, HRH4, CTLA4, TUBB6, PIGR, OSTM1, IQSEC2, ALDH1A2, MUC4, SRY, PPOX, MYO18A, APP, IL10, FRAS1, COL14A1, APC, SMARCA4, KISS1, SSR4, SBDS, ZNF224, PGM3, TWIST1, NF1, DVL1, ZNF354A, HSD11B1, TAS2R10, SAA1, USF2, SPHK1, CNBP, VPS13C, MYO1C, MC1R, FZD2, AQP1, ZMYND10, TRPV1, KLHL22, PRF1, TBL1X, TARDBP, MED12, TNFSF4, ITPR2, TIMP2, CLCC1, UGP2, PDPK1, TGM2, ABCC6, SRP54, TRIP13, PTPRK, PTPN11, ERCC5, CLTC, DHX33, MEF2C, ZBTB7B, IFT80, DYNC2LI1, ATP6V1C1, SLC12A6, PPAT, RPS26

Column: 12920_2022_1306_MOESM3_ESM.xlsx-GO_gene_sets_used_in_the_GSEA-Unnamed_174
Caption: Additional file 3. GO and KEGG gene sets used in the GSEA
Genes (739): ANKH, AP1M1, EXOSC5, MYOG, SLC24A3, TCP1, CXXC1, MYCN, SIM1, JAK2, TSC1, DYSF, SLC10A2, CAPN3, PTPRC, RDH12, LTF, MRPL32, PLEK, TWIST1, P2RX7, CALM1, IQSEC2, CPSF3, ITGB2, CSF1R, NSD1, SMAD6, IDH3A, RPS28, ULBP1, MBTPS2, CAV3, SMAD4, ERCC8, CD14, ITCH, RHOF, ALG12, NDUFA7, PIGL, ZFYVE19, PRKCZ, MYH9, MTMR12, PEPD, GNB5, AFF2, KEAP1, PPOX, MS4A1, GMNN, STK11, ZNF41, SLC9A1, CD34, DLAT, AHR, MED18, L1CAM, CDK5RAP2, FKRP, MAN2B1, DUSP21, TBX20, UGP2, CD180, HAVCR2, KRT17, MMP1, PDCD5, PLOD1, UBE2V1, PSMD12, NHS, TIMP4, MYL4, PDGFB, TJP2, SORD, DNM2, SRY, PIK3CA, ANKRD11, TMEM108, TAPBPL, ZMPSTE24, PRF1, SUV39H2, SLC30A10, GEMIN4, MCTP2, PSMD1, HDAC4, ZBP1, TMF1, HSPA1B, WNK2, KCNK3, ATP7A, GTSE1, SHOC2, DDX11, SCN5A, GATAD2B, GIPC1, NANOS1, ENTPD5, PRKACB, MYO1A, PTPN11, MYH7, BCLAF1, NAGLU, NPLOC4, HSD17B12, OXSM, MAP3K5, RHOB, PRKACA, OPA1, HEXB, GRK1, YIF1B, OGG1, TRIM32, PRKCG, NPC1, ACTL6B, CYP27B1, CCL5, NPM1, RUNX1, HMGN3, GATA4, NEDD4, PXK, SARS2, VGF, STX17, LBR, MRPL19, DCLRE1B, TRAF5, HRAS, BRPF1, CYP21A2, TAS2R14, THBS1, IFIH1, MAK, RELA, SUPT5H, SDHD, MYO9A, VPS33B, GLUD2, PIGO, BCAT2, CHSY1, GCH1, RHOG, TGFB1, FRMD4A, XYLT1, LFNG, STEEP1, ATP7B, NLK, ARHGEF18, VPS35, HRH1, SLC19A1, BST1, NTRK2, ADAM17, IKBKG, CD5, SYK, ZNF516, HLA-B, NPHP3, APEX1, CD6, SCN7A, SKIC8, RAB4A, PDE4A, PCM1, TRAIP, RBM4, STAG1, SLC35C1, STX11, DGKD, CACNG1, JRK, SUMO4, NSF, NELL1, STT3B, HSD17B4, HMGB3, KIF15, NUP188, RAF1, GRIK5, RNH1, ERCC6, MAP1A, SERPINB10, FAS, CD2AP, LAMB2, CACNG6, NBEAL2, MECP2, XYLT2, FAT4, AP1S1, KSR1, GPX1, THADA, SRF, LRIG2, PTN, OTX2, BMP5, XK, TMTC3, PCBD1, CD320, CDH2, VCAM1, KCNH2, PICALM, RAB27A, ZNF207, OXCT1, SLIT2, CRLF1, PLN, SRP14, IL10, PSPH, LRP1, SPI1, RAB22A, MTCP1, SLCO2A1, ASXL2, GPR25, EXOSC8, NTN1, EZH2, PACS2, MBD5, WAC, HIP1R, COQ10B, NFIX, PCYOX1, PRLR, PIGY, PLD2, SERPINF1, NOTCH1, PINX1, LEPR, IL1RAP, JAG2, TAF13, RAB8B, SYT12, AUP1, KRT1, WWOX, BBS1, LGALS9, OR4C12, ARID1B, NOG, POLA1, ARRB2, KY, RPS2, ATF4, HIRA, BRF2, CRTAM, CD1D, KCNN4, SPOP, BTK, SMARCC2, HSP90AB1, IKBKB, MRPL43, LIAS, RALA, RPL18, TSC2, TEAD2, ALDOA, HSPB2, SPAG16, KCNJ2, MICB, MYB, SEMA3E, BST2, LIG4, TNFAIP2, IRAK4, CLTC, AMIGO1, TRIM51, AP4M1, PTDSS1, IFT57, TNNT3, RGR, SHH, HSPB1, PLXNB1, JUP, ARHGAP17, BCL2L12, IFT140, CCL2, POLR2L, IFNA4, TNFRSF1A, VPS4B, LEPROT, CEP57, COXFA4, NAV3, MGAT2, TBC1D4, FADD, OPRM1, FANCF, CCNA1, CNOT6, BBS2, LAMP2, PSMC4, TUBB8, PDCD1, WNT2, HPGD, PIGN, PYCR1, BECN1, NRAS, ARHGAP10, TRPV4, ISL1, SLC30A1, ATAD1, FANCA, ZBTB17, SAMD4B, JAM3, HCFC1, STX1A, DNAJB6, LTK, BSG, TPT1, NEFL, GTPBP2, DYRK1A, STK4, SLC26A2, RPS29, GTF2IRD1, CAV1, LGMN, GDNF, VGLL1, CASP2, RNGTT, IRF2BP2, HMGA2, PORCN, CHD8, TREM2, AXL, COLEC11, FLI1, VCPIP1, PARS2, VEGFA, PDGFRB, MDH1, BIRC2, KCNB1, ANKRD13D, PARD6A, IGF1, PTPRQ, CARD11, ROCK1, TRNT1, GOLPH3L, CACNA1A, TRAPPC6B, PIK3C2A, CDC73, HLA-DPB1, SOX10, SMARCE1, FAIM, ABCB6, FREM2, LCP2, KIF5B, AKT1, FBN2, PCGF6, LMAN1, ZNF703, PRTN3, NONO, FANCE, PEX5, ITPR3, SAR1A, SLC10A7, PLK1, ZNF81, ABCA5, HESX1, EP400, GSC, CSNK2A1, SNCA, PPP1R12A, BCR, RAI1, NUAK1, AIFM1, FANCB, SNRPB, RNF6, BSCL2, UBE2G2, LAMA1, DDX27, HECW2, AVP, CACNA1H, PLA2G6, TCF15, BNIP1, IL2RB, TK2, USP27X, PPP5C, CALR, IL21, FERRY3, TACR3, PCSK5, INPP4B, DST, WNT7B, CORO7, ACTN2, AGPAT2, TSEN34, OR51Q1, UNG, TGIF2, IER3IP1, SETMAR, LMX1B, ELL3, TPRKB, S100A10, GNAS, TEK, ANXA3, RNF135, POMT2, MTHFD1, CEACAM1, SP100, SPTBN4, PSMA1, AIP, FCRL6, SPPL2B, ACAD9, MTNR1B, PAK2, PIGS, GBA1, CALM3, TICAM1, POLE3, YWHAH, DCTN1, NLGN4X, SMURF2, WNT1, RFC2, DHTKD1, IGLL1, SLC8A3, CREB3L1, PTEN, RASA1, NFKB2, EEF1A2, SCARB2, SPHK1, ASTL, NDUFB8, ACTG2, SLC17A7, TNFAIP3, HES5, RALB, KRTAP12-2, MAPK9, ESR2, INSIG1, SLC22A17, ROCK2, TRAF3, FLNB, CD96, TMEM67, SNTA1, NR1H2, HRH2, NSUN2, PPP1R3D, SIGLEC12, KCNQ1, COL7A1, GRIN2A, EXOSC2, OR1A1, TRMT5, CSPP1, SCN9A, DDX6, SCNN1B, HDAC1, TMOD1, SHC1, CD19, SOAT1, SEMA4A, NDUFS2, TRIM14, CBL, VPS33A, SERPINB6, TNFRSF14, ARG1, CTRC, ABCD1, FGB, PFN1, ZBTB20, SLC7A6, DNMT3B, SPARC, ZNF462, RANGAP1, CCR2, FOXP3, CBFA2T3, NSUN7, TNFRSF1B, HERPUD1, COQ6, IGFBP2, CHKB, HCCS, RREB1, KEL, ALDH5A1, ZAP70, ABCD4, RPS4X, ANTXR1, P2RX3, TNFSF12, RIN2, TBX3, NHERF4, KLF4, VDR, USP7, CAV2, MAPK3, ADARB1, PRMT7, S100A9, SPG21, VPS11, MAP3K6, WDFY3, KCNK9, PSMB5, TST, CCBE1, DUSP6, SLC25A26, LAMB3, LRP5, RMI1, IQSEC3, SRC, KCNQ2, SLC2A4, LEF1, LMNA, PSEN1, DAG1, NTRK1, PFN2, LMOD3, BAK1, YWHAE, ILF3, SOS2, KCNJ5, NOTCH2, TERF2IP, ELN, MDM2, TRAF6, RNF113A, CNOT3, MICAL1, FKBP14, SDCBP, RAD54L, ICAM2, NOL6, WRN, PLCD1, CD36, USP9X, NTRK3, KCNQ3, FGF19, NR1H4, PIN1, MUC16, TRIM8, SLC7A1, SRI, TBC1D7, MYOC, ERCC4, GTF2H5, SEMA3G, KCNN3, PLOD3, RPL15, TF, CASP3, MAG, B2M, RPS27, HSD17B1, ENY2, FGFRL1, NPY2R, RTN4, CUL3, DOCK7, RPGR, PDE6D, TNNI3K, IQCB1, TERT, PLXNA1, XBP1, RPL11, C9orf72, PEX13, TRRAP, FXYD1, PIGT, LRFN3, RPL34, CDK5, PRAM1, NDUFB6, DCHS1, CNOT2, BCL6, TRIM34, KMO, CCL19, MTMR3, ODF2, NUP155, ECM1, PSMD3, MUC6, RNF31, EDN1, RBPJ, MYO18A, FRMPD4, PTPRO, WDR26, BBS7, APP, FLCN, LAMA5, TLR2, RAD21, SPTBN2, DNAJC19, HEPACAM, SERPINE2, GABRA5, PKHD1, SMAD3, IRS2, PSMC1, CEP63, RGS2, SCO2, PPARG, MSH2, TRIB3, LAPTM5
